Paper: PMC12018166
Source: Rummagene, which extracts columns of genes from supplementary tables. Genes are given as human symbols even where the study used another organism, and not in the table's order.

Column: PHY2-13-e70316-s001.xlsx-SupplementalTable_1_all_80_DEGs-Supplemental_Table_1_80_Differentially_Expressed_Genes
Genes (61): SEC14L5, IFIT1, MS4A8, DTX3L, IER5L, SLC2A6, CMPK2, HES4, CD19, BCL2A1, S100A8, MAPK3, NFKBIA, ADGRE5, CFP, RARRES1, S100A12, PSTPIP2, GRAMD1A, ERN1, GADD45B, VNN2, CTNNA1, IQSEC1, EBI3, ILK, SDS, IL17REL, XK, NR1H3, CD300H, PLXNA2, NUGGC, NT5DC2, NUSAP1, RAB37, C1QB, HMOX1, CD93, EML2, SOD2, FGL2, RIOX1, IL21R, CD79B, NUPR1, IFI6, CYBA, CEMIP, ACOD1, C1R, TBC1D9, CALD1, C1QA, PGM2L1, MMP25, AGTRAP, MSRB3, ISG15, NCF1, MS4A1

Column: PHY2-13-e70316-s001.xlsx-SupplementalTable_2_K-clusters-Unnamed_1
Genes (13): IGLL1, IL21R, S100A12, FCGR3A, S100A8, MS4A1, CD79B, FGL2, MS4A7, CD19, VNN2, CXCR2, S100A9

Column: PHY2-13-e70316-s001.xlsx-SupplementalTable_2_K-clusters-Unnamed_2
Genes (7): CYBA, CALD1, CTNNA1, ILK, XK, MAPK3, NCF1

Column: PHY2-13-e70316-s001.xlsx-SupplementalTable_2_K-clusters-Unnamed_3
Genes (7): SLC2A6, ERN1, BCL2A1, NFKBIA, SOD2, GADD45B, HMOX1

Column: PHY2-13-e70316-s001.xlsx-SupplementalTable_2_K-clusters-Unnamed_4
Genes (6): ACOD1, IFI6, CMPK2, DTX3L, ISG15, GBP6

Column: PHY2-13-e70316-s001.xlsx-SupplementalTable_2_K-clusters-Unnamed_5
Genes (5): CFP, C1R, CD93, C1QA, C1QB
